Paper: PMC7574259 (part 1 of 2)
Gene lists read by software from the paper's tables and supplementary files (Rummagene). Names were converted to human gene symbols, whatever the organism studied; row order is not kept.

Column: media-15.tsv--Host_Protein
Caption: single screen is unlikely to fully cover the entire set of virus-host interactions [31]. **Supplementary Table S5**
Genes (1145): AAR2, AASS, AATF, ABCB10, ABCB8, ABCC1, ABCC10, ABHD16A, ABHD5, ACAD9, ACADM, ACADS, ACADSB, ACAT1, ACO1, ACP2, ACSF2, ACSL3, ACVR1, ACVR1B, ACVR2A, ADAM17, ADAM9, ADAMTS1, ADCY6, ADCY9, ADGRA3, ADGRG1, ADGRG6, ADIPOR1, ADPGK, AGMAT, AGPAT3, AGPS, AHCYL1, AK4, AKAP8, AKAP8L, AKAP9, AKR1A1, AKR1B1, AKR7A2, ALDH1A2, ALDH5A1, ALG11, ALG13, ALG14, ALG5, ALG6, ALG8, AMIGO2, ANGPT4, ANO6, ANXA5, ANXA6, AP2A2, AP2M1, AP3B1, APOB, APOOL, AREG, ARF6, ARFGEF1, ARFGEF2, ARFIP1, ARL6IP6, ARSL, ATE1, ATG9A, ATL2, ATM, ATP11C, ATP12A, ATP13A1, ATP13A3, ATP1B1, ATP2A3, ATP2B4, ATP5F1B, ATP5F1D, ATP5F1E, ATP5MG, ATP5PB, ATP5PD, ATP6AP1, ATP6V0A2, ATP6V1A, ATP6V1B1, ATP7B, ATP8B1, ATP8B2, ATR, AXL, B2M, B3GALT6, B3GAT3, B4GALT7, B4GAT1, BAG5, BAMBI, BCAM, BCAP31, BCKDK, BCS1L, BET1, BLVRA, BMERB1, BMPR1A, BMPR1B, BMPR2, BNIP3L, BRD2, BRD4, BRI3BP, BROX, BSCL2, BTAF1, BZW2, C15orf61, C1QL1, C1orf159, C1orf50, C2CD2, C5, C5orf15, C6orf120, CA12, CAAP1, CACNG6, CALML5, CALU, CANT1, CAP1, CAV1, CAV2, CAVIN1, CAVIN2, CBR1, CCDC86, CD38, CD44, CD70, CD81, CD99, CD99L2, CDC50B, CDH16, CDH17, CDK5RAP2, CDK5RAP3, CELSR2, CEMIP2, CENPF, CEP112, CEP135, CEP170B, CEP250, CEP350, CEP43, CEP68, CERS2, CHMP2A, CHPF, CHPF2, CHPT1, CHST14, CISD3, CIT, CKAP4, CLCC1, CLCN7, CLDN1, CLDN12, CLIP1, CLIP4, CLTRN, CLU, CMIP, CNDP2, CNNM3, CNTNAP3, CNTNAP3B, CNTRL, COG1, COG2, COG3, COG7, COL6A1, COLGALT1, COMT, COPG2, COQ8B, COTL1, CPD, CRIM1, CRTC3, CS, CSDE1, CSGALNACT1, CSNK2A2, CSNK2B, CTDNEP1, CTNNA1, CTNNA2, CTSB, CUL2, CUX1, CWC27, CXCL5, CYB5A, CYB5B, CYB5R3, CYBRD1, CYP1B1, CYP2S1, CYP4F8, CYRIB, DAD1, DAGLB, DCAF7, DCAKD, DCBLD2, DCTPP1, DDR1, DDT, DDX10, DDX21, DEGS1, DENND11, DERL3, DGLUCY, DHCR24, DHRS7, DIS3, DLG1, DLGAP4, DNAJB2, DNAJC11, DNAJC19, DNMT1, DOCK5, DOCK6, DOLK, DPH5, DPY19L1, DPY19L2, DPY19L3, DRAM2, DSC3, DTNB, DTYMK, DYNC2H1, EBP, ECE1, ECI1, ECSIT, EDEM3, EEA1, EEF1A2, EFHD2, EFNB1, EGFL7, EIF2A, EIF4E2, EIF4H, ELF3, ELMO2, ELOB, ELOC, ELOVL5, ELOVL6, ELOVL7, EMC1, EMC10, EMC2, EMC3, EMC4, EMC8, ENDOD1, ENTPD4, ENTPD6, EPCAM, EPHA2, EPHB2, EPHB3, ERBB2, ERC1, ERGIC1, ERGIC2, ERLEC1, ERMP1, ERO1B, ERP44, ETFA, EVA1C, EXOG, EXOSC2, EXOSC3, EXOSC5, EXOSC8, EXT1, EXTL2, EXTL3, EZR, F2RL1, FADS2, FAM162A, FAM20B, FAM20C, FAM234A, FAM8A1, FANCD2, FANCG, FANCI, FAR2, FAS, FASTKD1, FASTKD5, FBLN5, FBN1, FBN2, FBXL12, FBXO46, FGA, FGB, FGFR1, FH, FITM2, FKBP10, FKBP15, FKBP1A, FKBP3, FKBP7, FKBP8, FKRP, FLRT3, FOCAD, FOXRED2, FPGS, FSCN1, FURIN, FUT8, FXYD2, FYCO1, G3BP1, G3BP2, GABARAPL2, GAL3ST1, GALNT1, GALNT10, GALNT12, GARRE1, GBF1, GCC1, GCC2, GCLC, GCNT3, GDF15, GFER, GGCX, GGH, GGT1, GHITM, GIGYF2, GINM1, GJA1, GLA, GLCE, GLO1, GNA13, GNAQ, GNB1, GNG5, GOLGA2, GOLGA3, GOLGA5, GOLGA7, GOLGB1, GOLIM4, GOLM1, GOLM2, GORASP1, GORASP2, GOSR1, GOSR2, GPAA1, GPAT4, GPD2, GPHRA, GPI, GPR37, GPR39, GPX1, GPX8, GRIPAP1, GRPEL1, GSK3A, GTF2F2, GUF1, GUSB, HACD2, HARS2, HAUS6, HAX1, HDAC2, HEATR3, HECTD1, HERC1, HFE, HIGD2A, HINT1, HLA-A, HLA-C, HLA-DMB, HLA-E, HLA-G, HMGCR, HMGCS2, HMOX1, HMOX2, HOOK1, HOOK2, HOOK3, HPCAL1, HS2ST1, HS6ST2, HSBP1, HSPA13, HSPA1A, HSPA5, HSPA9, HTATIP2, HYOU1, IDE, IDH1, IFITM1, IFNGR1, IGF2R, IGFBP3, IGFBP4, IL10RB, IL13RA1, IL17RA, IL31RA, IL6ST, IMPDH2, INHBE, INTS1, INTS12, INTS2, INTS4, INTS5, INTS8, IPO11, IPO13, IRAK1, ITCH, ITGA3, ITGA6, ITGB1, ITM2B, ITM2C, ITPRIPL2, JAK2, JAKMIP1, KDELR1, KIAA0319, KIAA0930, KLHDC2, KYNU, L2HGDH, LAPTM4A, LARP1, LARP4B, LARP7, LCLAT1, LDAF1, LDAH, LDLR, LEMD3, LETMD1, LGALS3, LGR4, LMAN1, LMAN2, LMAN2L, LMBRD2, LMCD1, LOX, LPAR1, LPCAT3, LPCAT4, LRBA, LRFN1, LRFN4, LRIG3, LRP10, LRP11, LRP12, LRP8, LRRC47, LRRC8A, LRRC8D, LRRN2, LSR, LSS, LTBP1, LTBR, LTN1, MACO1, MAIP1, MALL, MAN1B1, MAN2A1, MAP7D1, MAPRE1, MARK1, MARK2, MARK3, MAT2B, MAVS, MCFD2, MCM3AP, MDH1, MDN1, MEAK7, MED24, MEPCE, MET, METTL16, MFAP3L, MFGE8, MFSD8, MGLL, MGRN1, MGST1, MIB1, MICA, MICOS13, MIPEP, MIPOL1, MMP15, MOB4, MOGS, MOSPD2, MOV10, MPHOSPH10, MPZL1, MRC2, MROH1, MRPS2, MRPS25, MRPS27, MRPS5, MSMO1, MSN, MT-ATP6, MT-CO2, MT-ND4, MTARC1, MTCH1, MTFP1, MTFR1L, MTHFD1, MTHFD1L, MTPN, MTX1, MUC13, MUL1, MYCBP2, MYOF, MYRF, NAA10, NAPA, NAPG, NARS2, NAT14, NBR1, NCAPD3, NCAPG2, NCAPH2, NCEH1, NCOA4, NDC1, NDFIP1, NDFIP2, NDRG1, NDUFA10, NDUFA12, NDUFAF1, NDUFAF2, NDUFB11, NDUFB9, NDUFS2, NDUFS8, NECTIN2, NECTIN3, NEDD1, NEK9, NEMF, NEO1, NETO2, NEU1, NF1, NFE2L2, NGDN, NGLY1, NHERF1, NIN, NINL, NIPA1, NLRX1, NME3, NOL10, NOP53, NOTCH1, NOTCH2, NOTCH3, NPC2, NPLOC4, NPTX1, NR2C2, NR5A2, NRG1, NRP2, NRSN2, NSD2, NT5C3A, NTS, NUBP2, NUBPL, NUP188, NUP210, NUP214, NUP54, NUP58, NUP62, NUP88, NUP93, NUP98, NUTF2, OAT, OCIAD2, ODR4, OPA3, OPN3, ORAI1, ORC4, OS9, OSMR, OSTC, P3H4, PABPC1, PABPC4, PACC1, PAQR5, PC, PCCA, PCCB, PCDH9, PCDHA12, PCDHA4, PCDHAC2, PCDHGC3, PCNP, PCNT, PCSK6, PDE4DIP, PDIA3, PDLIM1, PDPR, PDS5A, PDZD11, PEG10, PEX10, PEX13, PEX2, PEX6, PFKP, PGAP2, PGM1, PHPT1, PI4K2A, PIGO, PIGS, PIGT, PIGU, PIP4P2, PISD, PITRM1, PKP2, PLAT, PLAU, PLD3, PLEKHA5, PLEKHF2, PLEKHG4, PLIN2, PLOD2, PLP2, PLXNA1, PLXND1, PMEPA1, PMM2, PMPCA, PMPCB, PNKD, PNPLA2, POFUT1, POGLUT2, POGLUT3, POLA1, POLA2, POLD3, POMGNT1, POMT1, POR, PPA1, PPA2, PPIC, PPIL3, PPT1, PRAF2, PRIM1, PRIM2, PRKACA, PRKAR2A, PRKAR2B, PRKCSH, PRKDC, PROCR, PROS1, PRPF39, PRPF40A, PRPS2, PRRC2B, PRXL2A, PSAT1, PSEN2, PSMD8, PTBP2, PTDSS2, PTGES, PTGES2, PTGR1, PTPA, PTPMT1, PTPN11, PTPRA, PTPRF, PTPRJ, PTPRM, PTPRS, PTRH2, PUSL1, PVR, PYCR3, PYROXD2, QSOX1, QSOX2, RAB10, RAB13, RAB14, RAB18, RAB1A, RAB21, RAB2A, RAB31, RAB32, RAB34, RAB3D, RAB5A, RAB5B, RAB5C, RAB7A, RAB8A, RAB9A, RABGAP1L, RABL3, RAE1, RALA, RANBP6, RAP1GDS1, RBFOX2, RBFOX3, RBM28, RBM41, RBM5, RBX1, RDH14, RDX, REEP5, REEP6, RELL1, RETREG2, RETREG3, RFT1, RHBDD2, RHBDD3, RHBDF2, RHEB, RHOA, RHOB, RIF1, RIPK1, RMND1, RNF130, RNF145, RNF149, RNF19A, RNF213, RNF41, RNF8, RNPEP, ROR1, RPL36, RPL39, RRP9, RTN4, RUFY2, RUSF1, S1PR3, SAAL1, SAMD8, SARM1, SBNO1, SCAI, SCAMP1, SCAMP2, SCAMP3, SCAMP4, SCAP, SCARA5, SCARB1, SCCPDH, SCFD1, SDF2, SDF4, SEC61B, SEC61G, SELENOF, SELENOK, SELENOS, SEMA4B, SEMA4C, SEPSECS, SERPINE1, SERPINE2, SETD2, SGCB, SGCD, SGCE, SGPP1, SGSM3, SHC1, SHTN1, SIGMAR1, SIL1, SIRT5, SLC12A4, SLC12A6, SLC12A7, SLC15A4, SLC16A4, SLC16A6, SLC18B1, SLC19A2, SLC20A1, SLC22A5, SLC23A2, SLC25A2, SLC25A21, SLC25A52, SLC26A2, SLC27A2, SLC29A3, SLC2A6, SLC30A1, SLC30A5, SLC30A6, SLC30A7, SLC30A9, SLC33A1, SLC33A2, SLC35A1, SLC35A2, SLC35F5, SLC35F6, SLC37A4, SLC38A2, SLC39A14, SLC44A2, SLC45A1, SLC46A1, SLC47A2, SLC4A10, SLC4A2, SLC4A4, SLC61A1, SLC6A15, SLC6A6, SLC75A1, SLC7A6, SLC9A1, SLK, SLU7, SMIM1, SMOC1, SMS, SNAP25, SNIP1, SNX1, SNX17, SNX2, SNX27, SORT1, SPAG9, SPART, SPG11, SPINT2, SPIRE1, SPNS1, SPTLC2, SQLE, SRP19, SRP54, SRP72, SRPRA, SRXN1, SSBP1, ST7, ST8SIA4, STAM2, STARD3NL, STAT6, STC2, STEAP1B, STEAP2, STEAP3, STIP1, STK11IP, STOM, STOML2, STRA6, STT3A, STUB1, STX10, STX12, STX16, STX2, STX4, STX5, STX6, STX7, STXBP3, SULT1A3, SUMF2, SUN2, SURF4, SYMPK, SYNGR3, SYPL1, TAF4, TAMM41, TAPT1, TARS2, TAX1BP1, TBC1D8, TBCA, TBCB, TBCE, TBK1, TBKBP1, TBL2, TCF12, TCIRG1, TCTN3, TGFB1, TGFB2, TGFBI, TGFBR1, TGFBR2, TGOLN2, THADA, THTPA, TIMELESS, TIMM10, TIMM10B, TIMM17A, TIMM17B, TIMM29, TIMM8B, TIMM9, TKFC, TLCD1, TLCD4, TLE1, TLE3, TLE5, TM2D3, TM9SF1, TM9SF2, TM9SF3, TM9SF4, TMED10, TMED2, TMED4, TMED5, TMED7, TMED9, TMEM106C, TMEM135, TMEM156, TMEM164, TMEM168, TMEM177, TMEM192, TMEM214, TMEM221, TMEM223, TMEM237, TMEM248, TMEM254, TMEM256, TMEM258, TMEM39B, TMEM41A, TMEM68, TMEM70, TMEM87A, TMEM97, TMPPE, TMT1B, TMTC4, TMUB1, TMX1, TNFAIP2, TNFRSF10A, TNFRSF10B, TNFRSF10D, TNFRSF1A, TNFRSF21, TNFSF15, TNFSF9, TNIP1, TOM1L1, TOMM70, TOR1A, TOR1AIP1, TOR1AIP2, TOR1B, TPBG, TRAPPC5, TREX1, TRIM16, TRIM47, TRIM59, TRIM7, TRMT1, TRPM4, TSKU, TSLIG3A, TSPAN14, TTC27, TTF1, TTI1, TTYH3, TUBGCP2, TUBGCP3, TUSC3, TUT1, TVP23C, TYSND1, TYW1, UBAP2, UBAP2L, UBE2G2, UBE3C, UBIAD1, UBL3, UBQLN1, UBXN8, UCHL1, UGCG, UGGT2, UNC50, UNC93B1, UPF1, UPK1B, UPK3B, USP13, USP34, USP54, USP8, VAMP2, VAMP3, VAMP4, VAMP7, VEZT, VKORC1L1, VMA12, VMA22, VMP1, VPS11, VPS13A, VPS16, VPS18, VPS26A, VPS39, VPS41, VPS45, VSIR, VTI1A, WASHC4, WDFY3, WDR72, WDR83OS, WFS1, WWP1, WWP2, XPO5, XPOT, XXYLT1, YIF1A, YIF1B, YIPF4, ZC3H18, ZC3H7A, ZDHHC13, ZDHHC18, ZDHHC20, ZDHHC21, ZDHHC3, ZDHHC5, ZDHHC6, ZDHHC9, ZFPL1, ZMPSTE24, ZNF148, ZNF250, ZNF318, ZNF503, ZNRF3, ZW10, ZYG11B

Column: media-11.xlsx-bulk_SingleKnockOut-1_signaling_proteins_by_SDREM
Caption: We again observe ‘viral process’ as the most enriched category for the source proteins (**Supplementary Table S1**)
Genes (261): AAR2, ACADM, ACAT1, ACVR1B, AKAP8L, ALDH5A1, AP3B1, ARFGEF1, ARFGEF2, ARFIP1, ATF2, ATL2, ATM, ATP1B1, ATP2A3, ATP6V1A, ATP6V1B1, ATR, B4GAT1, BCAP31, BCLAF1, BRCA1, BRD2, BRD4, BTAF1, CALU, CAV1, CAVIN1, CD44, CD70, CDK5RAP3, CEBPA, CKAP4, CLU, CNNM3, COG2, CREB1, CREBBP, CS, CSNK2A2, CSNK2B, CTNNA1, CTNNA2, CTNNB1, CTSB, CUL2, CUX1, CWC27, DDX21, DIS3, DNAJB2, DNMT1, DSC3, DYNC2H1, ELF3, ELOB, EP300, EPHA2, ERBB2, ERO1B, ERP44, ETFA, FAM20C, FANCD2, FANCI, FAS, FBXL12, FGB, FH, FKBP8, FOS, FOSL1, FOXA1, FOXA3, FOXI1, FOXM1, FOXO1, FOXP3, G3BP1, G3BP2, GOLGA5, GOLIM4, GORASP2, HAUS6, HAX1, HEATR3, HLA-A, HMGA2, HSF1, HSF2, HSPA1A, HSPA8, HSPA9, HYOU1, IGF2R, IL6ST, INTS1, INTS12, INTS2, INTS4, IPO11, IRAK1, IRF1, ITCH, ITGA3, ITGB1, JAK2, JUN, JUNB, LARP1, LEMD3, LETMD1, LGALS3, LMAN2, LOX, LTBR, MAP7D1, MAPK8, MAVS, MCM3AP, MDH1, MDN1, MED24, MEF2A, MET, MOV10, MPZL1, MTHFD1L, MYC, NDC1, NDUFS8, NEU1, NF1, NFE2L2, NFKB2, NFYA, NOP53, NPC2, NR2F1, NR5A2, NUBP2, NUP93, NUP98, OAT, ONECUT1, ORC4, OS9, P3H4, PABPC1, PABPC4, PDIA3, PDS5A, PDX1, PEX6, PFKP, PISD, PLAT, PLAU, PLD3, PLOD2, PMPCB, PNPLA2, POLD3, POMGNT1, POU2F1, POU3F2, PRKDC, PRPF39, PRPF40A, PSAT1, PSMD8, PTPN11, PTPRF, PTPRJ, PVR, RAB13, RAB1A, RAB34, RAB7A, RABL3, RAD18, RAE1, RALY, RB1, RBM28, RBX1, REEP5, RELA, REST, RETREG3, RIF1, RPL36, RRP9, RTN4, SCAI, SCFD1, SERPINE1, SERPINE2, SLC33A1, SLC38A2, SMAD3, SMAD4, SMARCA4, SNIP1, SNX17, SORT1, SOX10, SOX12, SOX2, SOX3, SOX4, SPTLC2, SRF, SRPRA, SRRM2, SRY, SSBP1, STAT1, STAT3, STAT6, STIP1, STK11IP, STOM, STUB1, STX4, STX5, SUMO2, SUN2, SYMPK, TAF4, TARS2, TBP, TGFB1, TGFB2, TGOLN2, THRAP3, TIMM8B, TM9SF2, TM9SF4, TMED10, TMEM214, TMX1, TNFRSF1A, TNIP2, TRIM7, TSLIG3A, TUBGCP2, TUT1, UBE2I, UPF1, USP34, VEZT, VPS39, VSIR, WDFY3, WWP2, XPO5, XPOT, ZC3H18, ZDHHC5, ZYG11B

Column: media-11.xlsx-bulk_DoubleKnockOut-Unnamed_0
Caption: We again observe ‘viral process’ as the most enriched category for the source proteins (**Supplementary Table S1**)
Genes (242): AAR2, ACADM, ACAT1, ACVR1B, AKAP8L, ALDH5A1, AP3B1, ARFGEF1, ARFGEF2, ARFIP1, ATF2, ATL2, ATM, ATP1B1, ATP2A3, ATP6V1A, ATP6V1B1, ATR, B4GAT1, BCAP31, BCLAF1, BRCA1, BRD2, BRD4, BTAF1, CALU, CAV1, CAVIN1, CD44, CD70, CDK5RAP3, CEBPA, CKAP4, CLU, CNNM3, COG2, CREB1, CREBBP, CS, CSNK2A2, CSNK2B, CTNNA1, CTNNA2, CTNNB1, CTSB, CUL2, CUX1, CWC27, DDX21, DIS3, DNAJB2, DNMT1, DSC3, DYNC2H1, ELF3, ELOB, EP300, EPHA2, ERBB2, ERO1B, ERP44, ETFA, FAM20C, FANCD2, FANCI, FAS, FBXL12, FGB, FH, FKBP8, FOS, FOXA1, FOXM1, FOXO1, FOXP3, G3BP1, G3BP2, GOLGA5, GOLIM4, GORASP2, HAUS6, HAX1, HEATR3, HLA-A, HSF1, HSF2, HSPA1A, HSPA8, HSPA9, HYOU1, IGF2R, IL6ST, INTS1, INTS12, INTS2, INTS4, IPO11, IRAK1, ITCH, ITGA3, ITGB1, JAK2, JUN, JUNB, LARP1, LEMD3, LETMD1, LGALS3, LMAN2, LOX, LTBR, MAP7D1, MAPK8, MAVS, MCM3AP, MDH1, MDN1, MED24, MET, MOV10, MPZL1, MTHFD1L, MYC, NDC1, NDUFS8, NEU1, NF1, NFE2L2, NFKB2, NOP53, NPC2, NR5A2, NUBP2, NUP93, NUP98, OAT, ORC4, OS9, P3H4, PABPC1, PABPC4, PDIA3, PDS5A, PEX6, PFKP, PISD, PLAT, PLAU, PLD3, PLOD2, PMPCB, PNPLA2, POLD3, POMGNT1, POU2F1, PRKDC, PRPF39, PRPF40A, PSAT1, PSMD8, PTPN11, PTPRF, PTPRJ, PVR, RAB13, RAB1A, RAB34, RAB7A, RABL3, RAD18, RAE1, RALY, RB1, RBM28, RBX1, REEP5, RELA, RETREG3, RIF1, RPL36, RRP9, RTN4, SCAI, SCFD1, SERPINE1, SERPINE2, SLC33A1, SLC38A2, SMAD3, SMAD4, SMARCA4, SNIP1, SNX17, SORT1, SOX2, SPTLC2, SRF, SRPRA, SRRM2, SSBP1, STAT1, STAT3, STIP1, STK11IP, STOM, STUB1, STX4, STX5, SUMO2, SUN2, SYMPK, TAF4, TARS2, TBP, TGFB1, TGFB2, TGOLN2, THRAP3, TIMM8B, TM9SF2, TM9SF4, TMED10, TMEM214, TMX1, TNFRSF1A, TNIP2, TRIM7, TSLIG3A, TUBGCP2, TUT1, UBE2I, UPF1, USP34, VEZT, VPS39, VSIR, WDFY3, WWP2, XPO5, XPOT, ZC3H18, ZDHHC5

Column: media-11.xlsx-bulk_DoubleKnockOut-Unnamed_1
Caption: We again observe ‘viral process’ as the most enriched category for the source proteins (**Supplementary Table S1**)
Genes (242): ACADM, ACAT1, ACVR1B, AKAP8L, ALDH5A1, AP3B1, ARFGEF1, ARFGEF2, ARFIP1, ATF2, ATL2, ATM, ATP1B1, ATP2A3, ATP6V1A, ATP6V1B1, ATR, B4GAT1, BCAP31, BCLAF1, BRCA1, BRD2, BRD4, BTAF1, CALU, CAV1, CAVIN1, CD44, CD70, CDK5RAP3, CEBPA, CKAP4, CLU, CNNM3, COG2, CREB1, CREBBP, CS, CSNK2A2, CSNK2B, CTNNA1, CTNNA2, CTNNB1, CTSB, CUL2, CUX1, CWC27, DDX21, DIS3, DNAJB2, DNMT1, DSC3, DYNC2H1, ELF3, ELOB, EP300, EPHA2, ERBB2, ERO1B, ERP44, ETFA, FAM20C, FANCD2, FANCI, FAS, FBXL12, FGB, FH, FKBP8, FOS, FOXA1, FOXM1, FOXO1, FOXP3, G3BP1, G3BP2, GOLGA5, GOLIM4, GORASP2, HAUS6, HAX1, HEATR3, HLA-A, HSF1, HSF2, HSPA1A, HSPA8, HSPA9, HYOU1, IGF2R, IL6ST, INTS1, INTS12, INTS2, INTS4, IPO11, IRAK1, ITCH, ITGA3, ITGB1, JAK2, JUN, JUNB, LARP1, LEMD3, LETMD1, LGALS3, LMAN2, LOX, LTBR, MAP7D1, MAPK8, MAVS, MCM3AP, MDH1, MDN1, MED24, MET, MOV10, MPZL1, MTHFD1L, MYC, NDC1, NDUFS8, NEU1, NF1, NFE2L2, NFKB2, NOP53, NPC2, NR5A2, NUBP2, NUP93, NUP98, OAT, ORC4, OS9, P3H4, PABPC1, PABPC4, PDIA3, PDS5A, PEX6, PFKP, PISD, PLAT, PLAU, PLD3, PLOD2, PMPCB, PNPLA2, POLD3, POMGNT1, POU2F1, PRKDC, PRPF39, PRPF40A, PSAT1, PSMD8, PTPN11, PTPRF, PTPRJ, PVR, RAB13, RAB1A, RAB34, RAB7A, RABL3, RAD18, RAE1, RALY, RB1, RBM28, RBX1, REEP5, RELA, RETREG3, RIF1, RPL36, RRP9, RTN4, SCAI, SCFD1, SERPINE1, SERPINE2, SLC33A1, SLC38A2, SMAD3, SMAD4, SMARCA4, SNIP1, SNX17, SORT1, SOX2, SPTLC2, SRF, SRPRA, SRRM2, SSBP1, STAT1, STAT3, STIP1, STK11IP, STOM, STUB1, STX4, STX5, SUMO2, SUN2, SYMPK, TAF4, TARS2, TBP, TGFB1, TGFB2, TGOLN2, THRAP3, TIMM8B, TM9SF2, TM9SF4, TMED10, TMEM214, TMX1, TNFRSF1A, TNIP2, TRIM7, TSLIG3A, TUBGCP2, TUT1, UBE2I, UPF1, USP34, VEZT, VPS39, VSIR, WDFY3, WWP2, XPO5, XPOT, ZC3H18, ZDHHC5, ZYG11B

Column: media-16.tsv--node
Caption: across all time points profiled (student t-test p-value<0.05 and log2fold change>0.4). Please refer to **Supplementary Table S6**
Genes (542): AAK1, ABCB1, ABCC3, ABCC5, ABCF1, ABI1, ACAT1, ACIN1, ACSS2, ACTB, ADGRG6, AEBP2, AFDN, AFF4, AHNAK, AKAP12, ALKBH5, AMOTL2, ANK2, ANKRD13D, AP3D1, ARFGAP2, ARFGEF2, ARHGAP5, ARHGEF18, ARHGEF2, ARHGEF28, ARHGEF40, ARL6IP4, ARL6IP6, ARMCX3, ASXL2, ATRX, BAG3, BCKDHA, BCL10, BCLAF1, BCLAF3, BICC1, BIN1, BIVM, BLOC1S3, BLTP3B, BMP2K, BMS1, BNIP2, BOD1L1, BRD1, BRD2, BRD4, BRPF1, BUD13, C1orf35, CAMSAP2, CARMIL1, CASC3, CBX3, CBX5, CCAR2, CCDC149, CCDC6, CCDC61, CCDC8, CCDC9, CCNL1, CDK12, CDK13, CDK7, CEBPZ, CENPA, CEP112, CEP170, CEP170B, CEP95, CHAF1A, CHAF1B, CHAMP1, CHD1, CHD2, CHD3, CHD4, CHD8, CHERP, CIRSR, CLGN, CLK4, CNOT12, CPD, CPSF2, CTNNA1, CTNNB1, CTNND1, CTPS1, CTR9, CTTN, CUL4A, CUL7, CUX1, CWC25, DAPK1, DBN1, DCAF6, DCLK1, DCP2, DDX10, DDX17, DDX23, DDX42, DDX55, DEK, DENND1A, DENND4C, DENND5B, DFFA, DGCR8, DHX16, DIDO1, DIS3L2, DKC1, DMTN, DNAJC1, DOCK10, DOCK5, DOCK7, DOCK9, DPF2, DROSHA, DST, EAPP, EBAG9, EEF1D, EEF2K, EIF2AK4, EIF3B, EIF4B, EIF4G1, EIF4G3, EIF5, EIF5B, EMD, EML3, EML4, EPB41L1, EPB41L2, EPB41L3, EPB41L4A, EPN2, EPS8, ERBIN, ERC1, ERCC5, ERCC6, ESF1, ESYT2, FAM53C, FBXL20, FCHO2, FHIP1B, FMNL2, FNBP1L, FNDC3A, FOXK1, FRMD4B, FRYL, FSD1, FXR2, G3BP1, GAB1, GATAD2B, GIGYF1, GIGYF2, GIT1, GLYR1, GPATCH8, GTF3C1, H1-3, HDAC2, HDGF, HDGFL2, HEATR1, HECTD1, HERPUD2, HIRIP3, HMGA1, HMGN1, HNF1B, HNRNPA2B1, HNRNPD, HNRNPU, HNRNPUL1, HPS5, HSPA8, HSPB1, HTATSF1, IGDCC4, IGF2BP3, ILF3, INF2, IQGAP1, IRF2BP1, IRF2BPL, ITSN2, IWS1, JPH1, JUNB, KAT7, KAZN, KBTBD11, KDM5A, KIF1A, KIF1C, KIF27, KMT2B, KPNA3, KRI1, LARP1, LARP1B, LARP4B, LARP7, LAYN, LEO1, LIG1, LLGL2, LMNA, LMNB1, LMNB2, LRBA, LRCH3, LRCH4, LSM14A, LSR, MACC1, MACF1, MAGED2, MAGI3, MAP1B, MAP1S, MAP2, MAP3K1, MAP3K2, MAP7D1, MAPT, MARCKS, MARK3, MAST2, MAST4, MATR3, MB21D2, MCM3, MDC1, MDN1, MED1, MEPCE, MFAP1, MICAL3, MICALL1, MICALL2, MORC2, MPHOSPH10, MPHOSPH8, MRE11, MRPS31, MRTFA, MTDH, MYEF2, MYO18A, NAA38, NAV3, NBAS, NCAPG, NCBP1, NCK1, NCOA5, NCOR2, NEO1, NF1, NHS, NHSL1, NHSL3, NKTR, NMD3, NOC2L, NOL8, NOLC1, NOP14, NOP56, NSFL1C, NSRP1, NSUN2, NUCKS1, NUDC, NUFIP2, NUP214, OSBP, OSBPL11, OSBPL3, OSBPL8, OTUD4, OTUD7B, PABIR1, PABIR2, PACS1, PAK4, PALLD, PALM, PARD3, PARVA, PATJ, PATL1, PBRM1, PCF11, PCM1, PDCD11, PDCD5, PDCL, PDHA2, PDLIM2, PDS5B, PDZD8, PEX10, PHACTR4, PHF6, PHIP, PHLDB1, PHLDB2, PKD2, PKP2, PKP4, PLEC, PLEKHA1, PLEKHA6, PLEKHG2, PLEKHH2, PLXDC2, PML, PNISR, PNKP, PNN, POLR3E, PPHLN1, PPIG, PPP1R11, PPP1R12A, PPP1R14A, PPP1R8, PPP6R1, PRCC, PRKAB1, PRKAR2A, PRKAR2B, PRMT3, PRP4K, PRPF38B, PRPF40A, PSIP1, PTBP1, PTPN14, PTPN21, PTPN3, PUM1, PUM2, RAB11FIP5, RABL6, RAD18, RAD23B, RALBP1, RALGAPA1, RALGPS2, RALY, RANBP2, RANBP3, RAPGEF2, RB1, RBM10, RBM12B, RBM15, RBM15B, RBM17, RBM26, RBM39, RCC2, REEP4, REPS1, RETREG3, RGS3, RIC8A, RIF1, RILP, RNPC3, RPL22L1, RPL28, RPRD2, RPS6KC1, RRP8, RRP9, RSF1, RSRC2, SACK1H, SAFB, SAMD4A, SAP130, SCAF1, SCAF11, SCAF4, SEC16A, SEMA6A, SENP3, SERBP1, SETD2, SF1, SF3B1, SF3B2, SGPP1, SH3BP5L, SHROOM2, SIN3A, SIPA1L3, SLC20A1, SLC20A2, SLC38A1, SLC39A7, SLC4A4, SLC4A7, SLIRP, SLTM, SLU7, SMARCAD1, SMARCC1, SMARCC2, SMC4, SNIP1, SNRNP27, SON, SP100, SPAG9, SPECC1L, SPEN, SPINDOC, SPIRE1, SPP1, SPTBN1, SQSTM1, SRRM1, SRRM2, SRRT, SRSF1, SRSF10, SRSF11, SRSF12, SRSF3, SRSF5, SRSF6, SRSF7, SRSF9, SSRP1, STARD13, STBD1, STIM1, STK11IP, STK3, STK4, STMN1, STT3B, STX4, SUPT6H, SVIL, SYMPK, TACC2, TAF2, TBC1D10B, TBC1D14, TBC1D15, TBC1D9B, TFPT, TGS1, THOC2, THOC5, THRAP3, THUMPD1, TJAP1, TJP1, TJP2, TMF1, TMPO, TNS3, TOMM34, TOP2B, TOR1AIP1, TP53BP1, TP53BP2, TP53I11, TRA2A, TRA2B, TRIM28, TRIM33, TRIO, TTBK1, TUSC2, U2AF2, U2SURP, UBA1, UBAP2L, UBE2O, UBR4, UBR5, UIMC1, UNG, UNK, USO1, USP10, USP20, USP32, USP34, USP42, USP6, UTP3, VGLL4, VPS13D, VPS16, VPS50, WAPL, WASHC2A, WASHC2C, WDR55, WDR75, XRN2, YTHDC1, ZC3H13, ZC3H18, ZC3H4, ZC3H8, ZC3HC1, ZDHHC5, ZEB1, ZFC3H1, ZFP36L1, ZMYND8, ZNF106, ZNF22, ZNF592, ZNF609, ZNF638
